Source: Rummagene, which extracts columns of genes from supplementary tables. Genes are given as human symbols even where the study used another organism, and not in the table's order.

Genes (187): LRP5, PRODH, CTSG, SORT1, LIN28A, COL22A1, PTER, TREML1, JAM2, FOSB, MS4A3, MMP19, APOLD1, CEACAM1, LCN2, KIFC3, ST18, PALD1, KCNK13, VPREB1, BMP2, NR4A1, HTRA3, HEXB, CPLX2, CEBPD, S100B, GALC, MMP9, ABCA13, CSPG4, MCAM, TPCN1, FABP3, ADRB2, PTGFRN, LAYN, NOTCH3, RAG1, KLF4, HOXA9, NFE2, RFX2, CRIP2, DCHS1, PBX1, SLC4A1, MTMR10, TIAM2, KCNK12, STARD9, TNFSF13B, SPATA25, NOS1AP, GPRC5B, FGD4, ELANE, FOXD4, SH3BP5, PAX7, USP2, KLHL23, PI16, CXCL1, ATP1A3, TLN2, PRSS57, TFR2, ICA1, RTKN2, ZMPSTE24, MAP3K15, USP46, PADI4, NR1I3, LDLRAD3, SLC29A1, BMX, ADGRL4, SIK1, CX3CR1, LTBP3, ABCB4, RAB3D, CAMP, GK5, DYRK3, CRTAC1, NFIC, S100A8, FOS, PGLYRP1, LAIR1, MSRB2, ASPNAT, TINAGL1, THBS3, ST3GAL5, ADGRG7, SGMS1, QPCT, ORM1, NCAM1, MAP3K9, CD34, NWD1, AQP1, ADGRE5, SLCO4C1, FAM171A1, CEBPE, INPP4A, SVIP, ATRN, PRTN3, PSD3, AXL, NCF1, LMNA, PRAM1, CHST1, LTF, FN1, KIAA1217, NHSL2, CRIP1, CIB2, PALM, ANGPT1, SCRG1, LDHB, SFRP4, TRIM47, DPYSL3, GPX3, FBXO32, VSIG4, S100A9, CAVIN1, DGKG, MEGF9, F11R, WDFY3, CYBB, TPPP3, FBP1, MMP8, DUSP18, GMPR, MTUS1, CD109, IGLL1, ZFHX3, ACKR3, ERLN, CD177, SELP, MPO, MAMDC2, PTPRU, EGR2, SLC35E4, FMO5, PRG4, AHNAK, PEG3, VCL, LRG1, GNB5, TKT, ALOX5, LTC4S, PTGS1, HP, ABCD2, GPR27, CTDSPL, ADPGK, FLNC, NEURL2, TMX4, ANXA1, ALDH2, GOLIM4, RARB, SPINK2, EPX
Column: jciinsight-7-151281-s087.xlsx-Sup_Tab_4_Signature_Genes-Supplemental_Table_4_Signature_genes_for_joint_specific_migrated_and_non-migrated_populations
Caption: Supplemental tables 1-7

Genes (44): FCRL5, CCR6, CD79B, RALGPS2, RASGRP3, CPT1B, SEMA5A, FFAR1, SRPK3, CR2, CD22, CD55, PIK3C2B, RYR2, VWA7, PAX5, CD19, BEND5, BANK1, MAP3K19, POU2AF1, DENND5B, SHANK1, XKRX, SCN4A, LY6D, PLA2G2D, CDKL1, DDX25, CD79A, KLHL14, BCL11A, FCRL1, MS4A1, MARCO, CACNA1I, TNFRSF13C, FCMR, MAST4, TOX2, MAPK12, NAV2, BLK, SCD
Column: jciinsight-7-151281-s087.xlsx-Sup_Tab_4_Signature_Genes-Unnamed_1
Caption: Supplemental tables 1-7

Paper: PMC9057592
